Paper: PMC10988923
Gene lists read by software from the paper's tables and supplementary files (Rummagene). Names were converted to human gene symbols, whatever the organism studied; row order is not kept.

Column: 12944_2024_Article_2062.nxml-Table_1-Cell_Type
Genes (11): PCYT2, CHKB, CHPT1, CHKA, PEMT, CEPT1, PLAAT3, PLA2G4C, LCAT, ETNK2, PCYT1A

Column: 12944_2024_Article_2062.nxml-Table_2-Cell_Type
Genes (8): PGS1, PISD, CDS2, CDIPT, CDS1, PTDSS1, PTDSS2, SELENOI

Column: 12944_2024_Article_2062.nxml-Table_3-Cell_Type
Genes (12): S1PR3, S1PR1, SGMS2, SPHK2, SGMS1, SMPD1, ASAH2, ASAH1, SGPL1, SMPD4, S1PR4, SPHK1

Column: 12944_2024_Article_2062.nxml-Table_4-Cell_Type
Genes (12): SREBF2, NR1H2, PCSK9, ABCA1, ACAT2, FASN, LDLR, ACAT1, SREBF1, NR1H3, SCD, ABCG1

Column: 12944_2024_Article_2062.nxml-Table_6-Cell_Type
Genes (14): AGPAT2, LPIN2, DGAT1, AGPAT5, DGAT2, AGPAT1, AGPAT4, AGPAT3, PLIN2, GPAT3, LPIN3, PNPLA2, MGLL, PLIN5
